Gene lists read by software from the paper's tables and supplementary files (Rummagene). Names were converted to human gene symbols, whatever the organism studied; row order is not kept.

Genes (60): MYB, HIGD1A, GIMAP4, METAP2, PSMA7, CHN1, XBP1, JUNB, BCAT2, SNRPB2, WASL, PIK3R1, ZNF451, TRIB2, TNFAIP3, ALDH3A2, GRB7, BTD, PLEKHG1, EZH2, CCL19, CELF2, PLAC8, BCL2L2, EML2, TNK2, RBMS1, TGOLN2, IDH2, C4A, AKR7A2, THOC1, ERBB2, EMP2, TDG, ASTN2, PLAT, TMEM38B, LTB, GIMAP5, RET, FCGBP, SAA1, PLPP5, CASP10, BCL2, PIGT, CELSR2, EPC1, MAL, ESR1, DUSP22, KPNA2, SELL, GMFG, PTTG1, TMBIM6, TMC4, STMN1, MYO1B
Column: bcr1613.nxml--Symbol
Caption: of 78 genes separating these two groups with an average performance of 89% (Table **5**)  List of 78 genes able to discriminate between well/well-intermediately and intermediately-poorly/poorly differentiated DCISALDH3A2BTDKPNA2PLEKHG1ACK1EPC1TMC4FLJ32499GMFGMETAP2ZNF451RBMS1CCL19ESR1MYBCELSR2MALPIGTBCL2TNFAIP3XBP1BCAT2EZH2HIG1C4ATEGTEML2PSMA7FLJ14712FCGBPPLATGIMAP5PTTG1TGOLN2ERBB2IDH2PLAC8SELLDLEU1GRB7PAGLTBASTN2CHN1AKR7A2CASP10CUGBP2C9orf87TDGBCL2L2FLJ14299TRIB2PIK3R1MYO1BSNRPB2WASLDUSP22RETSTMN1FLJ13710SAA1THOC1GIMAP4HTPAPEMP2JUNBLOC283352

Paper: PMC1779498
